Gene lists read by software from the paper's tables and supplementary files (Rummagene). Names were converted to human gene symbols, whatever the organism studied; row order is not kept.

Genes (5): CASR, CLCN5, CLDN16, TRPV5, VDR
Column: v1.xml-Table_1-Gene

Paper: PMC3625631
